Paper: PMC11989883
Source: Rummagene, which extracts columns of genes from supplementary tables. Genes are given as human symbols even where the study used another organism, and not in the table's order.

Column: ijms-26-03344.nxml-Table_2-Unnamed_0
Genes (6): DCTD, SLC28A1, SLC28A2, SLC28A3, SLC29A1, SLC29A2
